Source: Rummagene, which extracts columns of genes from supplementary tables. Genes are given as human symbols even where the study used another organism, and not in the table's order.

Genes (16): KRT6B CEACAM5 SPRR1B CALML3 NR2E1 MMP10 PRSS2 DPT KLK6 REG3A GRP KRT6C DEFB119 FGA INS KCNC2
Column: ACEL-20-e13280.nxml--Gene_name
Caption: were able to accurately predict the ages of healthy adults (Figure 3a–d) with R **2**  The top 10 predictive genes are shown for the top 1000 variable and top 1000 differential aging clocks presented in Figure 3. For each gene, its quantified importance in the random forest prediction model is providedKRT6CKLK6SPRR1BMMP10CALML3CEACAM5GRPFGAKRT6BPRSS2REG3ANR2E1DEFB119MIR10BMIR100DPTHLA‐FKCNC2INS

Paper: PMC7811842 (part 7 of 7)
